Gene lists read by software from the paper's tables and supplementary files (Rummagene). Names were converted to human gene symbols, whatever the organism studied; row order is not kept.

Genes (26): AHNAK2 TIMP4 GLI1 UGT1A3 UGT1A8 CDH5 UGT1A5 S100P UGT1A10 IL20RB UGT1A9 KRT4 TNFRSF9 NGEF NDRG1 UGT1A1 UGT1A4 CCN2 CALCB INHBE UGT1A7 ABCG1 PDE2A UGT1A6 GPNMB MX1
Column: nihms579963.pdf-0-ID

Paper: PMC4138053
